Paper: PMC7860506
Source: Rummagene, which extracts columns of genes from supplementary tables. Genes are given as human symbols even where the study used another organism, and not in the table's order.

Column: 12935_2020_Article_1706.nxml--ID
Caption: determine gene expressions in RT-qPCR. The expression of the target gene was calculated by **2**  All primer sequences in this studyLINC00963U6miR-532-3pHMGA2GAPDHDDOSTMBD1PISDTARS
Genes (6): DDOST, GAPDH, HMGA2, MBD1, PISD, TARS1
